Paper: PMC12817416
Source: Rummagene, which extracts columns of genes from supplementary tables. Genes are given as human symbols even where the study used another organism, and not in the table's order.

Column: 13046_2025_3603_MOESM2_ESM.xlsx-S3_WES_Genes-genename
Genes (656): MLIP, RUNX2, LPIN1, ZBTB45, CASP4, OR6Q1, LARS1, SYT6, SLC14A2, TP53, SIK3, ADAMTS9, KCNK2, AVPR2, PLEKHG5, GRID2IP, HUWE1, STXBP2, ABCA13, GON4L, DOCK11, OR5W2, SLC13A4, OR4C15, LTBP2, ELF4, PLAAT1, ADGRB3, KCNN2, UBR5, HAPLN4, EVPL, GPATCH2L, SGSM3, CPT1A, LRRC34, MTMR7, ABHD12B, S100A13, KDM4C, CRYBA1, TBC1D5, PLK4, RANBP9, CELA2B, AGBL2, E2F7, ZNHIT2, FHIP1A, B4GALNT1, TMCO5A, EYS, OR10R2, HIVEP1, PC, KNDC1, RAB20, RFX7, BEND4, NF1, NUAK1, DCLRE1C, TIMM17A, FASTKD1, CELF1, DPP6, SKOR1, DEK, CFH, KIZ, MACF1, CAMK2B, GABBR1, MTFR2, SNAP91, PLOD3, ADAMTS18, KMT2B, SGSH, NFATC1, SCFD2, CDK3, PIK3R3, PANK3, PTPRO, UTP18, DDX60, CDC42BPG, OR5K2, MAP3K9, METTL3, EPHB6, ZNF567, C8A, TBK1, EXOC3, PPFIBP2, ZFYVE26, PRRT4, OR10A6, TIAM2, PAPPA2, FADS2, DYNC2I2, SLC25A33, TRPM6, FRY, NR4A3, TGM6, SEL1L, FAM47C, GNS, OPTC, SIGLEC6, PPP3CB, USH2A, DOCK10, CCDC22, ATP6V0A2, AFG2A, IGSF9B, NFKB2, SH3PXD2A, MCF2L2, KLHL6, MYH8, ART4, SLC35F5, ATG9B, GRB10, RAB3GAP1, MOXD1, MLXIPL, IL31RA, GREB1L, PIK3CB, LRFN2, ADIPOQ, FANK1, ZNF462, AHNAK, CELSR3, CDKN2A, AKAP9, KANSL3, PANK2, METTL26, ALPK3, IL1RAP, SGSM2, STXBP4, ACHE, PTPRT, PHKA1, DNASE1L1, NRG1, CTNNA3, TACR1, HCRTR2, GANC, BCL9L, PPP4R3C, ZNF81, ARMC8, NLRP9, MYLIP, PLEKHS1, SYNE1, ANKRD52, AVPR1A, CILP2, ZFP69B, ADGRG2, ZNF469, CGAS, SPMAP2L, TTN, WDR49, RASSF5, SMYD2, VWC2L, PRIMPOL, OR14J1, GMDS, PKHD1, ARHGDIB, TRPM8, GRID1, TSNAXIP1, SMG7, SLC4A4, RSAD2, PLXNB3, NLRP13, ZBTB5, CASP8, ADH4, CSMD2, PTGFR, DLC1, ASIP, SCN10A, ZIC4, SLCO1C1, RGS3, SMAD6, MGA, AQP9, UXS1, CSMD1, CENPF, FASTKD4, CYP17A1, RUNX1, COL5A2, USF3, PSMD6, ADAMTS8, RAD23A, COL16A1, ADAMTS4, DNAH2, SBF1, ZNF33A, CCDC107, STK11, FN1, WNK2, NOS1AP, BLTP3B, LRIG1, RALGAPA2, BICD1, LRRC31, RABGEF1, APOB, RALGPS1, DND1, QRICH2, CDH10, TRIM64B, ANK3, EPG5, RIMS1, GCFC2, CSMD3, RENBP, MYH2, VPS13B, NPY5R, SACS, NDEL1, KIAA0232, GSN, SMARCC1, NOVA1, COL5A1, ZBTB16, DPPA3, TMEM169, TLCD3B, MMP16, GDF10, DEPTOR, WDR59, CERT1, FAM217B, SEMA4D, AP3D1, SYCP2, GFM1, TTC13, NPIPB5, CEP41, WFDC5, KANK3, VPS4B, CLTCL1, CYP4F2, AP1M1, RASGRF2, NCAPG2, LRRC27, ZNF512, SYCE3, SLC13A3, PPM1B, KCNJ18, SORL1, BBX, CDH11, GPR155, C7, SCN7A, NPC2, TBCK, PHACTR3, ANO1, MRPL2, DLG2, DNAJC16, CSF2RB, SPATA31A6, N4BP1, ZBTB8B, NTNG2, AMOTL1, GABRB2, ZBTB7A, TAGAP, NEO1, OR52K2, LDAH, SPATC1, PRR16, MARCKS, PCDH8, UBR1, ST8SIA5, NDOR1, VPS35L, PTK2, PCNX1, TTLL6, CCDC39, RALGAPA1, ASTN2, UBXN4, RECK, H3C4, FBN3, MYCBP2, PNISR, OCM2, PPRC1, PDS5A, NRK, TNRC6A, ERCC2, CYLD, BAZ2A, GOLPH3, CNTNAP4, NR5A1, BACE2, CFAP69, IL17RD, GPR61, GNAT3, CPSF1, MAMLD1, ANOS1, CAPN15, ASIC4, ADAMTS12, LMOD2, CCNT1, GCN1, ADAM18, LILRA5, CPB1, ZFYVE1, DENND4C, BUB1B, ITGB1, UBR4, LTBP1, COL22A1, GAS2L2, HPR, FARP2, IRF9, ANO5, LPIN3, MMUT, DCBLD1, CCDC146, ASAP1, FNIP1, CDHR2, ZCCHC13, STATH, ANKRD7, DBX2, KCNH3, PHLPP1, ZC3H18, PLXNA2, REV3L, CCDC30, SMARCA2, STAG2, SLC9A3, SNRPC, TRDN, MRPL37, ZNF746, ADH7, PLXNB2, DPP10, FRMD7, ZNF766, FBLN5, PBDC1, MOAP1, TOM1L1, HTATSF1, ADH5, SCN3A, IGFBP3, SLAMF8, DDHD1, RHOD, CFLAR, KLHL40, CD200, PGR, CHRNB3, CRISPLD1, CACNA1I, ANKS6, ZNF19, OR2T12, ACTN1, CSRNP3, PIP4K2C, ZBTB17, DIO3, SLC29A1, UNC80, CR2, MXRA8, SPTLC3, CILK1, CD14, DLGAP1, GLDC, IL13RA1, ZNF280C, SATB2, RPAP1, BABAM2, TRIO, MTTP, SYTL1, GABRQ, WTIP, ANK1, KLHL31, CHD4, HTRA1, CTNNA2, ZNF737, NRAP, CCDC50, FBN1, EIF4A1, USP24, NCAN, FMR1, RRM1, ZHX2, KDM5C, LRCH3, AAMP, KCNJ14, DAPK1, DNHD1, RNF43, PTPN13, LIN7B, LAMB1, CARMIL3, ALDH5A1, IL4I1, OSBPL1A, PLCE1, RP1, CECR2, DEPDC1, LIPG, PELP1, PROKR2, PPP2R5E, SLITRK5, KCNJ12, KDM6A, RPUSD1, IRS1, MAP3K14, ADCK2, CAPG, NLRC3, FLG, SMG1, PLTP, HPD, B3GNT9, RBMS2, H3Y1, FILIP1, NCOR1, TOX4, HADHA, CHID1, IL36R, PTCHD1, C4BPA, GTF2IRD2, GLDN, CSHL1, CUBN, SEMA3A, FCHSD2, GRIFIN, PLEKHG1, RBFOX1, TNIP3, ACER2, TWIST1, EIF4G1, HIPK1, OR51A7, GNAI1, DPPA2, DHX9, EP300, NEB, NPC1L1, MNX1, IL17RC, MYH14, PRRC2A, ESPN, ARHGEF6, ANK2, TRIM24, CKAP4, SLFNL1, P3H2, CDC14C, CPSF2, NBEA, CLXN, MAP1LC3A, ERBB2, COPB1, RBMX, NSDHL, ZNF257, GLCE, ANKFY1, OR4K17, CWC25, YWHAB, TMEM259, C8B, ZFP37, MUC5AC, MAPKBP1, RYR2, INTS6, STARD8, VASH2, DLL4, PCSK7, ASGR2, DNAI4, XKRX, DHX57, HPS4, CUL4A, CLEC20A, MAS1, SEC14L6, SIX4, KRAS, PIK3CA, VGF, BRAF, BRCA1, FAT1, RBBP6, DOCK2, LILRA1, TP53BP2, MED12, TRIM13, NFE2L2, PAF1, ZNF568, FLNA, OVCH1, GPR15, TUBG1, COLGALT2, RGS18, DDX43, CFAP221, KIF24, NRSN1, HELZ, RNF115, OTX2, PKD1, JAK1, RTEL1, PFKFB3, PLEKHH3, RAB3IL1, COL4A1, SLC5A12, TMEM102, EFS, ACO1, C2orf92, PSMD14, SPTLC1, DENND2B, GLI1, NOS1, PRRC2C, RNF121, LEPR, SCN8A, RPP25, AARS2, DACT2, GRIN2C, PLIN2, FBXL6, CHST6, WDR7, RPS6KA5, DVL3, TBXAS1, FHDC1, INO80, ADCY2, E2F4, PKD1L3, NR1D2, KMT2D, FAM124B, TNIK, XKR6, ASPM, NCKAP1L, TRPV6, COMTD1, TEX14, MYH7B, PRAME, CHD2, LRRC49, SSC5D

Column: 13046_2025_3603_MOESM2_ESM.xlsx-S7_RNA-seq_FC-ensembl
Genes (772): CHI3L1, ADD2, TOMM40, MICA, MTSS1, KIF22, MAOA, P3H2, ZNF425, IRF4, AMOT, SHC2, RRM1, OTUD1, FEZ1, THBS3, GLIPR1, NOP16, SIMC1, ALDH3B1, LMTK3, SAA4, OLR1, CSPG4, GLI2, ARPIN, LHX5, PLA2G4F, GASK1B, LOC122455342, CARMIL2, PRIMA1, HSD17B14, IL1RN, SCARA3, MANBA, RASSF5, SALL4, JUP, SPRR1B, C5orf46, SPINK6, PCMTD1, CDH24, LMNB1, MYO18A, C3AR1, PGLYRP4, EDNRA, ERG, BORA, SLC16A10, NR3C2, C1QTNF2, SMIM1, VANGL2, JMJD7-PLA2G4B, DSG3, VWA2, SNRPA, PRMT8, BARX2, DPYSL3, RNF208, NKAIN1, PAQR6, RHBDF1, GGACT, DCLRE1B, SMC2, SAMD4A, TRIB3, KRT4, IGFBP1, SLC1A7, MERTK, C6orf141, TMC4, FABP4, USP2, SLC22A23, ZC3H6, SLCO2A1, SATB1, RFC4, FRMD4B, P2RX7, YPEL2, TMC6, BLNK, APOBEC3B, SLC26A11, GPR37, DNAJB9, DEPDC1B, ZC3H12A, BMF, ADAMTS1, EGR4, KIAA1614, TCN1, TIPE1, NUDT18, SFMBT2, MANEAL, LSP1, TFCP2L1, TMEM42, STMN1, DPF1, BCO2, RFWD3, EPHB1, GABRE, ZG16B, IRF6, SMIM10L2B, KLF4, CHRNA3, MIS18A, DTX3, LMNB2, MXI1, NINL, SSH3, ABCA6, SLCO1A2, CLSTN2, KRT14, SLC25A27, SLC16A7, TYMP, STAT2, AADACL2, RBM14, CCNF, TRAF1, PIK3IP1, CHRNA5, KIF11, BCL2L12, ZNF630, TNFRSF11A, FN3K, STARD5, LAMP3, PTPRD, PCDH7, ARHGAP4, ESPNL, ADAMTSL1, FILIP1L, SLC37A2, ZNF681, ANPEP, CD83, FANCG, BST2, ALDH6A1, NCAPG2, STAT5A, KNSTRN, SLC22A15, PYROXD2, ALOX5AP, WSCD1, MAB21L1, ERO1B, EBF1, REEP1, TP53INP1, GALNT10, NAV1, LZTS3, ARRDC4, TIMELESS, PNPLA1, KLHDC1, PDE5A, TUSC1, CEBPD, YPEL3, METRNL, CTHRC1, FKBP5, GINS3, CBS, SUSD5, PRSS8, JAG2, MTUS1, SMO, KRT13, ENTPD3, ADGRL3, UBR7, ACP5, GZMA, EZH2, TIAM1, KMO, PCDH18, SAMD12, RFC3, DBF4, PAEP, ILDR1, CBLB, CLDN11, CDH2, TMEM51, SEMA5A, GINS2, ACCS, DCLK1, KLF15, ADSS1, TPP1, CTSH, SLF1, KRT1, VIPR1, FOXI3, XRCC4, FGF1, PAX5, PGGHG, GPC6, ABCA10, MYEF2, RGL3, BACH1, EFR3B, ADAMTS2, DTYMK, OLFM1, OBSCN, NPM2, SACS, ARMCX4, WT1, GAS2, AMPD3, SHISA2, INCENP, SH3YL1, COTL1, KLHDC7B, GLDN, KLF9, PARP6, SERPINB13, NLRC3, STRA6, NCAM2, NPM1, HS3ST2, SLC34A2, PLXDC2, CHEK1, B3GALT4, HAUS8, DAPL1, HUNK, ANGPTL2, NHLH2, TRIM29, TSPOAP1, BEST1, GSAP, KNTC1, SYBU, BEND7, HSD17B2, ENOX1, DSC3, EDA, PDK2, CYP39A1, TBKBP1, ETNK2, NDC1, NMNAT3, VLDLR, ANO1, PHLDA3, ABCG1, PADI2, TNFAIP2, CYP24A1, TRIP13, DUOX2, THBS2, PALMD, PKD1L3, H4C3, PNLIPRP3, POC1A, SLITRK4, CIP2A, PDZK1IP1, MTFR2, PRCD, PNMA8A, ORAI3, FZD10, NOD2, PRIM2, ZBTB47, KLHL24, KPNA2, PLA2G4D, LRR1, FAAH2, CXCL12, BSPRY, RFC2, DUOXA1, DDAH1, SLC30A3, IQCN, HSP90AA1, KIF20B, ARMCX1, SAA1, NPTX1, POLR3K, KCNT2, CYP27A1, SESN2, RASGEF1A, USP1, KIF24, DMC1, CSE1L, IL36B, SPDL1, ARHGAP11B, PLCH2, SULT1C2, DCTPP1, CCND3, OTULINL, SLC29A1, GLA, KIFC2, CR2, ADM2, BBC3, RBL1, SMIM10L2A, CD14, COL5A3, ATOH8, SOX4, PEX11G, FOSL1, MGAT5B, KCP, SLC6A2, RRAGB, PCDH19, PCSK4, ZNF660, ADAMTS15, DDX39A, SYNPO, FLRT3, TEDC1, CALCOCO1, H6PD, ASCL5, PGRMC1, LHX8, PLAC1, SPAG16, CENPN, TSNARE1, SPRY4, COL16A1, PBX3, MEGF10, LCN2, LMNTD2, CEP128, PSD4, GPNMB, SLC2A10, HTR2C, SFXN3, MIOX, RCC1, BTBD19, AKAP6, MCM8, TMC8, TMPO, PCNA, EFHC2, SSPN, CBX2, PBX1, HSD17B11, RUNX1T1, DUSP16, POP1, FBXO5, OSCAR, TNNI1, C3orf18, CSMD3, PIGZ, ITGAX, KCNB2, INPP5D, NDRG1, ELOVL2, LOC102724428, ZNF862, NOXA1, SLC16A2, NPL, CEP57L1, CDK18, FST, SMC4, H2AZ1, CDC25C, MARCHF4, SPAG4, ARHGEF25, RNF182, OPN3, CACNA1D, TUBB4B, TLR2, NFATC2, CATSPERQ, CCDC34, EPHA3, SERP2, CENPO, SLC12A2, ERRFI1, PDSS1, GAL, MCOLN2, CLEC7A, CDC42EP5, PKMYT1, CASQ2, CACNA1S, TP53I11, BARD1, LIG1, PCSK9, GPR27, GALC, RGL1, DDIT4, KRT6C, KCNK2, ALDH1L2, LOXL4, GRK6, CCDC102B, ARK2C, PLIN4, TCP11L2, TAGLN, DLGAP3, EMILIN3, RAD18, FRMPD1, PDZD7, LIPG, FADS3, VRK1, RPS6KA2, TBX3, CCL5, COMP, CHDH, RASGRF2, SGPP2, MUC1, RAB39A, TOE1, THEM5, LPL, CEBPA, LENG9, FTH1, LRRC75B, SMARCD3, OLFML2A, DNAAF11, NSG1, MAPK10, HYAL1, BDKRB1, CKS1B, SUV39H1, N4BP2L1, AKAP12, GAD1, GPR137B, LUM, CYGB, ARHGAP19, SLC67A1, GGT1, ZWILCH, NMRK1, CD8A, INO80B, DHX58, SPRR2D, FGB, PTK6, RASSF9, CENPH, ASS1, TG, ELF3, SORBS2, HTRA1, C5orf34, KRT81, COL5A2, TSPAN10, PFKFB2, PNRC1, ZDHHC1, PLCB4, LOXL2, DSCAM, SH2D1B, PLCB1, SLFN5, ARMCX2, FCGRT, MST1, MKX, HES2, TRIM17, INHBE, BARX1, MMP28, ABCB4, DOCK4, TCIM, DUSP9, SOST, TTLL1, ENC1, DAAM2, MSH2, SOD2, CLIP4, CNTNAP1, BEX2, VNN1, PDE1C, CA11, GLMP, SAA2, PDCD4, MAGEA11, PRKG2, KLRC2, NOTUM, NUP37, FOXN1, TWIST2, ANK3, CENPK, BICDL1, ACHE, MMP13, RANBP1, MX2, CC2D2A, SLC6A15, BRI3BP, H2AC16, GAMT, IL11, ICAM1, DCP2, LRRN2, GNG2, INAVA, GDF15, BMP6, CNIH3, ARHGAP22, TBX15, FBLN2, LMCD1, PAQR8, DIAPH3, ACOT7, JUNB, MAF, UBE2S, ST6GAL1, MRTO4, DNAJC9, HMGB1, DRC11, CP, AMN, SECTM1, COX6B2, FHDC1, RASGEF1B, CYP4B1, KIF21B, ABCA13, IDUA, SALL1, EBF4, DENND6B, GATM, RIGI, PCED1A, SACK1B, GABARAPL1, IL4I1, KLK5, POLA1, TMEM201, GPR137C, ZNF385A, DHRS9, FANCI, SCART1, NSD2, UBASH3B, ADAMTS13, MOV10L1, RACGAP1, SPANXB1, DISC1, ECT2, FRMD3, H2BC13, KIF26A, PPIL6, ARC, MELTF, CPAMD8, LTBP4, SPON2, ANKRD7, ADAMTS6, RTKN2, ITIH5, MCM2, SLAMF7, MYBL2, SIRPB1, GHDC, POLH, GJB2, SNCAIP, C6orf118, AP3B2, HNRNPAB, POLE, NID1, CLIC3, SLC25A48, GPAT3, KBTBD8, CIMAP1B, CILP2, GTF2H2C, COL28A1, SLC6A9, KCNK5, IL36RN, CDYL2, FOXP2, PAMR1, FAT3, DHFR, NCEH1, SAPCD2, ADHFE1, MMEL1, PDZD4, DONSON, MFAP2, TRPV4, TNFRSF14, STOX1, LRRN1, ACAA2, ITGB8, CHAC1, TP53AIP1, SH3BP2, BCL2L10, PRKAG3, ARHGEF4, RNF144B, APCDD1L, CCNB1, CEP85, CORO6, MYL5, CDK5RAP3, SPATA6L, CTH, DYNC2I2, CCNE1, ENTREP2, ARSG, GDA, TRIM22, SEL1L3, KHDRBS3, ITGA4, LDHD, CLSTN3, KRT15, PDE10A, TCOF1, PGPEP1, CENPU, CAMK4, GYPC, SPINK1, MUC16, DAPK2, RGS16, PLA2G4A, TNFAIP6, MSI1, PRELID1, SEMA4G, CARF, GJB6, TTF2, CDHR1, SACK1E, RENBP, CST7, CRYAB, ABO, TRAIP, FLRT2, ENPP4, WIPI1, HEXA, HMGN2, ELAVL2, TMEM86A, AUNIP, P2RX6, WNT2B, PTCHD1, LRRC56, DENND2B, COL14A1, CYFIP2, C1RL, SEMA4A, DZIP1L, LGI2

Column: 13046_2025_3603_MOESM2_ESM.xlsx-S7_RNA-seq_FC-symbol
Genes (773): GPC6, CYP4B1, SLC34A2, UBASH3B, DONSON, SFXN3, LHX8, SLC6A15, LMTK3, INO80B, PLAC1, ASCL5, KIF22, TEDC1, DPF1, LTBP4, LRRN1, SLC6A9, GPR137B, SLC29A1, ARPIN, GGT1, CNTNAP1, KNTC1, TCIM, SPRR2D, PCDH7, CLSTN3, SUSD5, RGL3, KLF4, PCDH19, ERO1B, SPRR1B, DPYSL3, LCN2, SLC22A15, NID1, ELAVL2, LOXL4, GPR137C, ABCA13, BCO2, EZH2, ADGRL3, MUC16, ANKRD7, TMEM51, CDHR1, OSCAR, WNT2B, GAD1, MCOLN2, HS3ST2, RANBP1, PRSS8, PFKFB2, PTCHD1, SLC25A48, FLRT3, GALNT10, FN3K, BTBD19, CRYAB, RAB39A, PNLIPRP3, ABO, CBS, ANPEP, NDC1, TCN1, SFMBT2, RNF208, VNN1, PRMT8, RUNX1T1, STAT2, TYMP, PRIMA1, PEX11G, TMEM201, FLRT2, GPR37, TSPOAP1, PLA2G4D, ADAMTS1, ZNF862, RACGAP1, PARP6, CSE1L, CR2, JAG2, PRELID1, POC1A, ERG, PCED1A, CDK18, HEXA, SIRPB1, ARHGAP11B, PAQR8, FCGRT, C5orf46, FOXI3, RFC2, NOP16, FOXN1, GZMA, ZNF681, CHDH, PDE5A, MIOX, SMO, CDC25C, NPM1, ADAMTS6, RNF144B, UBE2S, GLA, P2RX6, PCDH18, COL28A1, ALDH1L2, CLIP4, SLC6A2, DAPL1, DCP2, AMPD3, THBS3, PGRMC1, CHEK1, OTULINL, ZC3H12A, ADD2, SPINK1, P3H2, EGR4, TNFRSF14, SORBS2, PIGZ, SSH3, SACS, DENND2B, IRF6, CD83, NCAPG2, SPRY4, FOXP2, BEST1, ZNF385A, LGI2, AKAP6, SLC22A23, GJB6, NPTX1, VANGL2, EDA, PAQR6, PLA2G4F, DIAPH3, HES2, EBF1, CYP39A1, SPAG16, PDE10A, PKD1L3, ARRDC4, ASS1, CA11, CSPG4, CENPH, ZWILCH, TP53AIP1, BST2, TMPO, SNCAIP, SPATA6L, ALDH6A1, MAOA, POP1, RRAGB, PDE1C, DUSP16, NHLH2, MYL5, TG, ENPP4, SUV39H1, CBX2, COL16A1, RASSF9, GPAT3, TWIST2, RAD18, SMIM1, DNAAF11, NPM2, LIG1, KMO, ERRFI1, PPIL6, SLC1A7, KRT14, SHISA2, MCM8, OTUD1, ITGAX, CSMD3, H2AC16, BDKRB1, GSAP, GASK1B, CEBPD, AMN, C3orf18, ENC1, BARD1, FGB, NUP37, TAGLN, USP1, GINS3, CEP85, TBKBP1, CPAMD8, PLCB4, THBS2, CXCL12, CENPK, TRIM17, TLR2, TIPE1, STAT5A, MERTK, OLFML2A, GPNMB, FBLN2, IL36B, GINS2, MMEL1, DUSP9, SERPINB13, PLIN4, SOX4, SEMA5A, CHI3L1, CENPO, KRT4, SHC2, APCDD1L, NKAIN1, TTF2, MAPK10, FRMD3, SATB1, GAMT, SERP2, PRKG2, SALL4, TNFAIP6, TPP1, CTHRC1, MYO18A, TMC8, PLCH2, MFAP2, RRM1, SMIM10L2B, SAA1, TUBB4B, LOC122455342, AADACL2, PAEP, CTSH, PLXDC2, INCENP, THEM5, BCL2L10, ANK3, ABCB4, KRT13, ATOH8, YPEL3, DDAH1, LIPG, GLIPR1, RPS6KA2, SAMD4A, SH2D1B, IRF4, BRI3BP, DENND6B, STMN1, EDNRA, RASGEF1A, CKS1B, CDK5RAP3, XRCC4, PRCD, SNRPA, SLC16A7, REEP1, C1RL, APOBEC3B, UBR7, STARD5, DMC1, ABCA10, CYFIP2, TNFRSF11A, SYBU, ACAA2, INHBE, KPNA2, CAMK4, SALL1, CARF, CENPN, ITGA4, RGS16, SOST, NUDT18, PKMYT1, CEP57L1, SLC12A2, CCND3, MICA, NSD2, CEBPA, INAVA, FAAH2, MTSS1, CATSPERQ, DTYMK, TMEM42, SLC2A10, HSD17B14, STRA6, GABARAPL1, FAT3, PRIM2, NPL, TUSC1, GYPC, BMF, FBXO5, TBX15, HSD17B2, ARK2C, HAUS8, EMILIN3, COX6B2, PSD4, DSCAM, USP2, SLC37A2, IDUA, JUP, AMOT, KIFC2, GABRE, ARC, LDHD, LUM, AP3B2, SEMA4A, POLR3K, MUC1, PDK2, CCNF, RGL1, ACCS, SMIM10L2A, ARHGAP4, CDC42EP5, PCNA, PGLYRP4, KLRC2, LENG9, JMJD7-PLA2G4B, CACNA1S, ZC3H6, OPN3, COL5A3, TP53INP1, ETNK2, MOV10L1, TRIB3, FZD10, SPAG4, TIAM1, SEL1L3, GRK6, DHX58, SIMC1, TCOF1, DCLK1, KIF26A, CIMAP1B, HNRNPAB, SCART1, ZDHHC1, COL5A2, AUNIP, BACH1, ARMCX2, DUOX2, LOC102724428, C6orf118, RCC1, DUOXA1, PCSK4, SULT1C2, GTF2H2C, NMRK1, DTX3, ZNF425, GPR27, SLC26A11, DEPDC1B, HSP90AA1, SLFN5, SH3BP2, ENTPD3, KCNK2, FOSL1, BMP6, EFHC2, TTLL1, MST1, SAPCD2, TRIM22, GDA, MSH2, BARX1, CIP2A, ACP5, IL36RN, RBM14, MGAT5B, RHBDF1, SLC25A27, SLCO1A2, TRAIP, COMP, B3GALT4, GALC, ECT2, SPON2, SLF1, HMGB1, PNMA8A, PHLDA3, ZNF660, NDRG1, AKAP12, SOD2, RASGEF1B, N4BP2L1, LMNB1, YPEL2, DBF4, IL4I1, LPL, CCDC34, ALOX5AP, DSG3, ADAMTSL1, KIAA1614, FILIP1L, ARHGAP19, ANGPTL2, COTL1, KRT1, CDH24, NSG1, TMEM86A, C3AR1, FRMPD1, PBX1, TSNARE1, CP, KRT6C, GATM, ARHGAP22, CBLB, NOD2, KCNT2, EPHA3, HYAL1, FGF1, HTR2C, ILDR1, PNPLA1, PADI2, NCAM2, FHDC1, SAMD12, PRKAG3, BBC3, ITIH5, MANBA, BEND7, ADHFE1, FADS3, ELOVL2, TSPAN10, PDCD4, CLIC3, CHRNA3, BEX2, TNFAIP2, FKBP5, ESPNL, ABCA6, KRT15, KIF21B, BARX2, H2AZ1, FRMD4B, ACHE, CDYL2, ENOX1, BCL2L12, TOE1, DNAJC9, RBL1, ACOT7, TIMELESS, DDX39A, ENTREP2, TP53I11, DCTPP1, SMARCD3, HUNK, LOXL2, DZIP1L, PAX5, RENBP, EBF4, CHAC1, IGFBP1, PTK6, KIF20B, JUNB, TRIM29, ALDH3B1, CYGB, MYEF2, SLC16A2, TMC6, DRC11, CILP2, SPINK6, EPHB1, RASGRF2, MAF, VRK1, H2BC13, KCNB2, PGGHG, C1QTNF2, MKX, CYP27A1, COL14A1, FABP4, KRT81, BSPRY, ZNF630, KLHL24, H4C3, IL1RN, MYBL2, SECTM1, ZG16B, STOX1, ST6GAL1, GGACT, SLC67A1, ADAMTS13, ADSS1, MEGF10, PDZD7, NCEH1, VLDLR, LRRC75B, WT1, P2RX7, NLRC3, NOXA1, KLK5, TCP11L2, SMC2, ADM2, CYP24A1, KLHDC7B, FEZ1, MX2, GDF15, SGPP2, PNRC1, IL11, TRAF1, SLCO2A1, DHFR, CTH, DAPK2, TNNI1, MXI1, DOCK4, NOTUM, ARHGEF25, DSC3, MIS18A, CLDN11, C6orf141, KCNK5, SLC30A3, RNF182, SPDL1, TMC4, SLAMF7, BORA, GLDN, PCSK9, CLSTN2, HMGN2, MMP28, FTH1, TBX3, PTPRD, CD8A, METRNL, VWA2, EFR3B, NINL, LRR1, RASSF5, DCLRE1B, PALMD, SAA4, PIK3IP1, HSD17B11, RFC4, LMCD1, KNSTRN, RFLNA, CC2D2A, MARCHF4, PGPEP1, CST7, PDSS1, PBX3, CACNA1D, MRTO4, SH3YL1, PCMTD1, H6PD, CEP128, POLE, ADAMTS15, SESN2, SMC4, GLMP, ARHGEF4, MTUS1, RFC3, KCP, FANCI, IQCN, CORO6, CCNE1, C5orf34, SACK1E, SYNPO, GNG2, DISC1, WSCD1, KIF11, DDIT4, PAMR1, OLR1, CD14, PDZK1IP1, RTKN2, MSI1, GAS2, POLH, RIGI, CARMIL2, ARMCX1, NAV1, CDH2, DHRS9, KIF24, PLA2G4A, ANO1, MANEAL, DAAM2, SLITRK4, SLC16A10, CASQ2, ARSG, SSPN, LHX5, GJB2, TRPV4, ELF3, KBTBD8, LRRC56, PYROXD2, SPANXB1, CHRNA5, TOMM40, LAMP3, KLHDC1, GLI2, NMNAT3, NR3C2, ICAM1, BICDL1, GAL, KLF15, SACK1B, CCNB1, DNAJB9, CCDC102B, PDZD4, MAB21L1, WIPI1, FANCG, CALCOCO1, SEMA4G, ABCG1, MCM2, ITGB8, LMNTD2, ZBTB47, LZTS3, OLFM1, MELTF, MAGEA11, PLCB1, ORAI3, MTFR2, DLGAP3, LMNB2, KHDRBS3, CNIH3, MMP13, BLNK, RFWD3, SAA2, DYNC2I2, LRRN2, KLF9, NFATC2, FST, HTRA1, POLA1, TRIP13, SCARA3, INPP5D, GHDC, CENPU, VIPR1, CLEC7A, LSP1, ADAMTS2, TFCP2L1, ARMCX4, OBSCN, CCL5

Column: 13046_2025_3603_MOESM2_ESM.xlsx-S12_RNA-seq_EPIC-UCSC_RefGene_Name
Genes (326): RARRES1, ASPM, SPRY4, PDGFD, CDH2, ADD2, GMNN, HMGB1, PCDH1, HNF1B, MAN1C1, MATN4, SPOCK3, ZNF660, STXBP6, MYBL1, PHF21B, E2F2, MXI1, PTN, IVL, XKR6, SORBS2, ADAMTS12, SBSPON, DLEC1, OSBP2, CCDC34, SLF1, KIF26A, CCDC138, VMO1, ARHGAP24, IRF6, PRR5L, ESRRG, HELLS, TOP2A, PDE1C, CYFIP2, NFATC2, KLHL24, ITIH5, AJAP1, CCDC149, SLC22A23, DAAM2, CD34, NKD1, RHEBL1, KCNK2, RGS7, VRK1, RTN4RL1, ABAT, XRCC4, GLI2, LDLRAD4, BBC3, LAMC3, ADAMTSL1, KCNK12, DPP10, POP1, KIF5C, SLA, LRFN3, CTIF, EFEMP2, NUDT1, ALPL, SLC6A17, CRYL1, C21orf58, DCLRE1B, SFMBT2, DRC11, LMCD1, HBP1, BARX2, CIT, FAM184A, TIGD3, HNRNPAB, EBF4, GFI1, COXFA4L3, ABCG2, PAX7, SPARC, C4orf46, DAGLA, PTPRO, PAPLN, SLC24A3, ARHGAP20, POLQ, GRHL2, CLSTN2, FBXL7, SMC4, ARPIN, PAX5, ANO1, PTGFR, BRSK2, CHN1, PTTG1, OLFM1, SLCO1A2, HYAL1, NDC1, CD36, PADI2, NUPR1, PYROXD2, TG, CHD5, SLC67A1, NEIL3, LAG3, VANGL2, DTYMK, RHOH, NPTX2, RHBDF1, CAPN12, RPS6KA2, CUX1, NTNG1, CRYGS, CHN2, MCM4, THBS1, CDC6, GPR3, PAQR5, NID1, MCM7, DCHS2, EDNRA, ESCO2, FGB, COBL, SLC13A3, COL25A1, LOXL2, GAD1, MGAT5B, GRIN1, POLN, IL7R, KRT1, CPVL, DNAH7, RFX8, SLC47A1, CORO2B, TRDN, ADAMTS2, HHIPL2, TRAIP, NR3C2, MASTL, ACOT7, METRNL, BRCA1, GLIPR1L1, NCAPD2, ETV4, ASRGL1, LRTM3, ROBO2, FAM174B, RRM1, UNC13A, FBXO43, SORBS1, KCNE4, RAB37, CDC42EP5, C5orf46, EMILIN3, KIF14, GABARAPL1, TBX6, CEMIP, GRK6, GLDN, DMC1, PIF1, UGT8, CCDC18, CENPK, PRTG, AKAP12, C1S, CAMK4, KCND3, PPFIA2, SNRPA, TBX3, MOV10L1, NRXN1, NMU, VCAN, DCP2, PTPRR, CRLF1, LMNB2, TBKBP1, NID2, FIBCD1, IGF2, KLHL38, JPH3, SLC5A10, DACT3, UNC13D, NRG2, CCDC102B, NEGR1, SLIT2, RASGEF1A, DBH, SLCO5A1, UNC5B, ELMO1, TNFRSF8, DOCK4, HCN4, HS3ST2, NPM2, HSPA1B, TECTB, ATP8B4, EPDR1, SPON1, PDK2, KSR2, CAND2, SERP2, UBE2T, ABCG1, FKBP5, FAM81A, PLXDC2, VTCN1, ATP8A2, FGF1, ADAMTS6, MCM2, MYB, SAMD12, ENOX1, RHBDL3, HINT2, RACGAP1, BDKRB1, SERPINB13, RND1, TRAPPC6A, CST7, SYCE2, ACSBG1, CDCA3, FANCA, AXIN2, PBX3, KHDRBS3, CACNA1D, PRMT8, NRXN3, TCF19, NDC80, ANK3, SNCAIP, INCENP, MCM5, FCGRT, SPC24, CENPF, SYNPO, HSD17B2, CKS1B, RPA2, ASS1, DNAAF19, RFC2, WDHD1, CDK5RAP3, POU6F2, DNA2, GRIA4, DIAPH3, ROR2, SNTB1, PRR11, CACNA2D1, LHX8, IGFBPL1, GPX2, NMNAT2, SHC2, ITGA4, ADCY5, HS6ST3, RIMS1, NLRC3, E2F8, DDX39A, RBPMS2, KLF9, FOXM1, TACC3, ABCA1, SHISA2, NPTX1, CACNA2D4, DTL, PKD1L3, DBF4B, COL21A1, FHAD1, MR1, FBLN2
